Paper: PMC11738032
Source: Rummagene, which extracts columns of genes from supplementary tables. Genes are given as human symbols even where the study used another organism, and not in the table's order.

Column: BLOOD_BLD-2024-024341-mmc1.pdf-13-Antibody
Genes (5): CD19, CD27, CD4, CD5, PTPRC
